Paper: PMC8161423
Gene lists read by software from the paper's tables and supplementary files (Rummagene). Names were converted to human gene symbols, whatever the organism studied; row order is not kept.

Column: cr0c00901.nxml--atom_no
Caption: in Figure 7. The detailed results are given in Figure 9 and in Tables 1–**Table 3**  Computed and Available Experimental 13C NMR Chemical Shifts for FolateC1C2C3C4C5C6C7C8C9C10C11C12C13C14C15C16C17C18C19
Genes (11): SUPT20H, C12orf57, C2, C3, C5, BBS9, C9, PLAC8, C7, C6, C4A
